Paper: PMC8347511
Source: Rummagene, which extracts columns of genes from supplementary tables. Genes are given as human symbols even where the study used another organism, and not in the table's order.

Column: molecules-26-04563.nxml--Type
Caption: 4-deoxyisowilfordine (261) were obtained from an ethyl acetate extract of M. oblongata stems [31] (**Table 6**)  The sesquiterpene pyridine alkaloids isolated from MaytenusF1F2F3F4F5F6F7F8F9F10F11F12F13F14F15
Genes (10): ATP5PF F10 F11 F12 F2 F3 F5 F7 F8 F9
